Paper: PMC3619252
Gene lists read by software from the paper's tables and supplementary files (Rummagene). Names were converted to human gene symbols, whatever the organism studied; row order is not kept.

Column: bjc201392a.nxml--Gene
Caption: images are shown in Figure 2. Results of the mutation analysis are summarised in **Table 2**  Multigene mutation analysis of single tumour cells and groups of tumour cells isolated with the DEPArray system from a CellSearch cartridgeARID1ABRAFKRASNF2PIK3CATP53
Genes (6): TP53 ARID1A PIK3CA KRAS NF2 BRAF
